Paper: PMC7205785 (part 2 of 4)
Source: Rummagene, which extracts columns of genes from supplementary tables. Genes are given as human symbols even where the study used another organism, and not in the table's order.

Column: JCMM-24-4981-s004.xlsx-Normal-AVM_差异基因列表-BAVMs_vs_control_up-regulated_genes
Caption: 2680 and 2438 genes were significantly up‐regulated and down‐regulated in brain AVMs, respectively (Table **S3**)  Table S3  Click here for additional data file
Genes (2019): MKRN3, PLA2G2F, GRM7, VPS26B, NLRP2, CPLX2, PLEKHS1, SHCBP1, MELTF, SYT13, ATOH7, NPY2R, ARHGAP32, ATP2B1, LYSMD2, DNAI1, TMEM150C, SFXN5, RUNDC1, NKD2, RND2, IQSEC2, CRLF1, DHRS4L2, LMO4, OTOA, ADRA1A, RAD51AP2, EMID1, SNN, LYZ, CERS6, WNT10B, LMTK1, ZFYVE28, PLA2G2A, CHI3L1, STUM, HOPX, LRRTM1, AP3M2, PRIMA1, TMEM38A, PHAF1, RNF182, PLK2, C14orf180, HTRA1, FCHO1, CARNS1, ZNF488, DYDC2, ARMC2, INKA2, PGLYRP1, OPRK1, KCNS2, PTPN5, ABCA13, SPTBN4, OR2L2, PHLPP1, CNP, PRCD, FNDC5, PKD2L1, CHAF1B, SLC6A6, LRRC2, TTC7B, TPD52L1, CHD5, ADGRL3, KCND2, AMER2, PCP4, SLC4A9, EPHA10, CACNG2, UBXN10, TCFL5, GPRIN3, RAB23, CCSER1, PRB3, SCO2, GABRB1, KLHL4, PXDNL, CNTNAP5, FADS6, SLC8A3, FCRLB, SNX10, PACC1, TMEM178A, SYT7, MAG, CBR1, SLC5A11, CFAP61, PZP, RFX8, HSPB3, NYAP2, RBFOX1, ATP23, ZMAT4, DMRTA2, ARK2C, DIRAS1, RAB40B, ATG7, FA2H, COPS7B, SH3GL2, INPP5F, KLHL32, EPHB6, BRF1, SLN, E2F8, ZNF534, SHROOM3, SLC24A5, TCEAL5, GUCY1A2, TSPAN32, LPAR4, AGAP2, CREG2, SOX9, STK31, PLEKHB1, SDCCAG8, NACAD, DCC, GALNTL6, DLG3, CLVS2, PARP2, TMC1, BSN, B4GALNT1, ABAT, KCNJ16, RNF128, DLGAP1, ADCY2, VAX2, KLHL34, SLC30A3, LIX1, OR10AD1, SYN3, IL1RAPL1, LAMB3, RIIAD1, GRIN2A, TNFRSF25, DYNLT5, NEFH, MGST1, PLPPR5, FBXO10, PAK5, E2F7, SRCIN1, ZNF624, PXYLP1, PDIK1L, CD300LF, IGF2BP1, SP6, ART3, TSPAN15, C1QTNF4, SLC24A4, HOXD1, CHST10, PRB2, C11orf87, ANKRD18B, DDAH1, PAX7, FBXO44, NCAM2, GSAP, ATP2B2, GABRA6, CDK5R2, GLB1L2, ADAM7, KIF9, RASL10A, AP5S1, DISP2, CACNG5, CAMTA1, GPR87, DENND6B, NAV1, MGLL, RBP2, GDF5, KCNA1, GREM2, SLC29A1, POU2F2, ZNF441, SLC60A1, NPBWR2, MUC6, NCKAP5, CTSB, KCNA3, NSF, ZNF502, PTPN4, HSD17B6, TDO2, PAX6, LIPJ, KCNJ4, ENO2, ZFP82, SPIRE1, TTC29, LRIT2, PPM1E, ABCC3, TCEAL6, ATP6V1A, CEP15, ZNF671, NXPE3, TUBGCP3, EN1, GAL3ST3, PARPBP, TRHDE, STH, CIITA, EPDR1, DMTN, ENC1, TRERF1, PRSS3, RNF220, DKK3, WNT1, RASSF10, LGI1, ALK, CACNG8, TPRN, VCAN, AFP, SIGLEC15, NDST3, KCNAB2, EVL, PHACTR3, EPHX4, CEP250, RTP1, CACNB4, HYLS1, CHGA, GALNT9, SUMO3, PTH2R, SLC7A14, APOC1, CFAP46, MAL, KSR2, CORO2A, CALY, TAB1, TBCB, AZGP1, EIPR1, SUSD1, IFT122, LRRC8D, CDHR3, TRPM8, LRRC7, SAMD15, GRAMD1B, STYK1, GTSF1, CIBAR2, MUC5AC, DNASE2, TBC1D12, DEMA1, DNAAF1, KCNH8, SMC6, NWD1, NPAS4, GRM3, CRB1, PATE3, TBX5, EPHA6, KIF4B, CPNE4, LRGUK, SHANK1, WWC1, ALDH5A1, RIBC2, HNF4G, TIGD4, HAPLN4, GEN1, DNAJC22, ZBTB3, SLC6A9, PCDH9, AQP4, SLC45A3, GPR45, VWC2, NKX6-2, MYLK, PHKG1, FMN2, PHYHIP, NLGN4X, LHFPL4, IFNA21, SEMA5B, EEF1A2, CACNG6, LRRC63, FOXJ1, CACNA1D, KRTAP5-8, NALF1, LRAT, TMEM125, TMEM242, TMEM151B, CTBP1, MEGF8, APLP1, NKX2-2, NRAP, PIP, UROS, VSNL1, FFAR1, IGSF22, GSPT2, PNMA1, BICD1, SLC9A6, FUT9, GSE1, CNDP1, RABL2B, CFAP43, SLC5A4, KIAA0408, GPR158, COBL, L3HYPDH, CFAP77, CCDC191, ASB3, TTLL7, SLC2A6, RORB, ZBTB18, EXOG, PLLP, LRRC27, MAP3K19, ATP8A2, WSCD1, GRM1, ST18, VSTM5, SPTBN2, L1CAM, RALYL, TMEM158, PCLO, FBXO2, CLCA4, OSBPL6, SYNDIG1L, PIRT, CLSTN2, CDH12, TYRP1, DCLK2, SLCO1C1, MAP7D2, TMEM229A, GRIN3A, RNF150, PGBD3, SYT17, STXBP5L, ZDHHC22, MBP, SLC13A5, MAGEF1, CD22, FSD1L, ELAC1, FAM163B, DAB1, SEPTIN4, SLC18B1, LRFN2, ABHD2, PCDHAC2, FAM217B, TMEM59L, ERCC5, IL21R, DHRS11, C6, SLC8A1, VAX1, KCNF1, PRB1, CAMK1G, PPP3R2, BUB1B, GABRB3, TMEM176B, INSM1, NAV3, DAGLA, UTS2R, DRP2, TMEM278, GRPR, CD24, DLX2, EEIG2, TENM2, CALB2, SPOCK1, NOVA2, GABRA1, CIMAP1B, MC4R, TTYH2, NEFM, PPFIA4, SLC30A1, FFAR3, SPOCD1, NMNAT2, CPOX, TEX26, ADAMTS16, USP30, RASGRP1, RIMKLA, EHHADH, NRGN, PTPRN, CAPN5, UBE2QL1, GOLM1, CAMSAP3, CCDC184, PCSK2, ASB8, POPDC2, GRM2, PROX1, CHAF1A, DCX, CDH4, IFNW1, NETO2, GLDN, DBX2, CGREF1, NETO1, OLR1, GDPD2, RTN3, DPF3, NMU, SNRPN, ST8SIA5, ADCK5, SLC38A1, CHRNB2, GAN, GPR26, KLK6, H3C2, NFASC, KRT81, FAM110C, SPMIP6, HHATL, FCGR3A, ENPP2, KIF19, HPCAL4, DLGAP2, SV2B, MEIS1, ZDHHC23, FAM216B, SYNGR3, CEP85, KLHDC8A, SGCZ, BMF, OPCML, TMTC2, NEDD4L, RDH12, ARMC3, CFAP184, LGI3, DLX1, DZANK1, BDNF, CEACAM8, RLBP1, SSTR3, ASAP2, GNPTAB, SPECC1, RASL11B, ADD2, NAGPA, PLPP2, TSPAN13, ANO4, TMEM176A, PSAPL1, FRMD4A, DCBLD1, MAS1, UCHL1, UNC5A, MT1F, DRC5, PHYHIPL, ZNF213, NRXN1, NAPB, FHAD1, TEKT1, RRM2B, SRD5A1, VPS33A, ARHGAP11B, RAB3C, CALB1, PLA2G4C, RWDD2A, STMN2, TMEM63C, KCNH7, CMKLR1, RTN2, CCNI2, BLOC1S2, NPTX2, PSD3, UNC13A, EGF, SFTPD, GABRA5, CNIH3, PABPC1L2B, MCHR1, SORCS3, BRINP3, ID4, KIAA2012, PNPLA5, STRBP, CCDC40, TRAIP, SLC35F1, LIPI, SHTN1, TMEM215, HCN1, WDR88, LRP12, CFAP73, GPR150, C1orf122, KEL, FGF9, FAM184A, VPS33B, NABP2, ATP2B3, PRND, ARHGAP8, MTCL3, CELF3, FASTKD3, KBTBD6, APBA2, OR2L5, GPR155, DDX28, P2RX6, GAD1, TMEM132A, HKDC1, PPP1R42, PHEX, GABRG2, SERGEF, MT1G, HPCA, GRAMD4, LIN28B, NELL2, SIAE, EDA2R, R3HDM1, SPTAN1, CCDC102B, SRGAP3, NEUROD1, CABP1, STXBP1, FAM81B, CLSTN3, ABCD2, KCNK13, FEN1, ACTN2, MYCN, NAAA, CDCA5, TAFA1, PLPPR4, SMAD1, SLC37A2, TAFA2, CFAP54, RYR3, TARBP1, FRMPD2, VWDE, STX1B, TTC9, BCL11A, GAP43, GABRA4, ASCL2, INHA, RIMS2, PPFIA2, ARHGEF9, CACNA1E, SYT1, FOXG1, SIGLEC7, RTP5, CADM4, MYRF, NKAIN1, DNAH9, PLEKHG5, KALRN, MCM4, RAB15, ELOVL2, FAM167A, LAMC3, RIMS3, SCN1B, TENM1, TRIM9, ADAMTS18, ENKUR, LIPE, ARL4C, BBC3, MARCKSL1, ARMH4, NEURL1, TMEM26, KIF4A, SYT11, SNX30, RGS20, EHD3, OPALIN, TGM3, TMEM200A, ZNF490, TECTA, CHST2, CHL1, RTKN, NAT14, CDK5, VSTM2A, ADAP1, P2RX7, IFNL1, CTXN2, GRIK4, OVOL2, DLK2, RITA1, RFX7, C1orf216, PIGZ, NPTXR, PDE2A, LNX1, ANKRD24, RNF187, TRAK1, PTPRD, MVB12B, LRRC4C, SORCS1, SACK1D, CRACD, CDK5R1, TCERG1L, RAB3B, RGMA, IFI27L1, RAB33A, SYP, COMMD7, IL1RAPL2, ZWINT, H4C9, MEF2C, MPO, SMYD1, OPRL1, KCNJ5, DHX32, CYP2J2, ADTRP, TTLL1, CFAP107, OXLD1, CNTNAP1, PNOC, SIAH3, BLM, SLITRK5, MAPK9, CNKSR2, ERMAP, LEP, CNNM1, MAPRE3, ABCC12, PPIL6, ZNF280B, DCLRE1A, CRHBP, TMEM268, SMPX, CFAP47, TRPV6, UGT8, ALDH1B1, CHN1, OR2L13, PABPC1L2A, WIF1, RIMBP2, SYT4, TBC1D30, SEZ6L2, CYRIA, NICOL1, RIN1, IMPG2, ASPHD2, MMD, GPR12, TMEM144, ABCA12, KCNS1, CCDC88C, RS1, OPRM1, RNFT2, OR14I1, NRXN3, GAS2L1, CCL18, DENND11, GPSM2, C4orf50, FAM135B, P2RX1, GALNT14, HDHD3, HS3ST2, ICAM5, TECPR2, MTUS2, AK1, SYT6, ADCY1, C1orf94, ABRACL, DRD1, APOBEC4, SLC6A11, EML6, RAP1GAP2, PRSS54, UTP25, CYP2B6, DNM1, TMEM229B, BEX5, SPEF1, MAP2, TMEM132B, PRLHR, NIPSNAP1, UNC79, CFAP206, DUSP28, CHI3L2, TUBB2A, TMEM174, PRKCE, CAPG, INHBB, TRIM14, HTR2A, SHH, ERMN, JAKMIP3, CDH13, MAP6, PCNX2, COLEC10, SNTN, KCNA4, CHST5, GIPC3, DSTYK, SRI, CCDC196, PASK, FAM43B, PTPRZ1, ARID3C, SOWAHB, SALL1, PPP4R4, TNC, IFNA2, TAGLN3, FMO3, PCED1B, RFTN1, PLP1, CERCAM, SYT5, CCBE1, TRIM37, MIEF1, MAP1A, LRIT1, ABTB3, CTHRC1, TGFBRAP1, CLSTN1, SLC8A2, HHIPL1, ENTREP2, EPHA3, KLHL10, ERBB4, LMO3, EID2B, SLC25A2, KLHL1, STK32C, RTL10, ZNF792, FAM178B, GFAP, CAPN14, CSRNP3, DNAH5, AMZ2, FAM219A, KCNMB4, PAQR9, SPARC, BCL11B, DNAJC5G, STEAP3, LHFPL3, CHN2, IQCF1, MUC12, NTNG1, CHGB, LRRC55, SLC39A12, ABR, ATP6V1H, SYT2, RPE65, FRMD5, RESP18, DCP1B, TMPRSS7, HNRNPA1L2, GNG3, RELL2, TPPP, PLXNA4, MAP1B, HS3ST1, LLGL1, QDPR, STAMBPL1, LRRC73, GRIA4, SDHAF4, ATRN, SPRING1, PSRC1, SRRM4, TMPRSS5, DTNA, SPRYD7, CITED1, SCN2A, BEND6, PACRG, OLFM1, CFAP90, KIAA0319, ROS1, SLC24A2, NSG2, THBS4, C12orf76, CFAP221, SCG3, CRHR1, TMOD2, S100B, CADM2, SCG5, MAD2L1, SULT1A1, MAGEE1, CPLX1, NINJ2, SPNS2, ODAD4, PLCB1, DAO, RYR2, COL24A1, SUCNR1, BASP1, GDPD1, LRIG1, PMS2, SCN8A, STMN3, AMACR, ARHGEF3, TSPOAP1, MGAT5B, KCNV1, GABRG1, ARHGEF26, DNER, SLC2A13, SLC10A4, OR2AK2, SLC9C2, DTX4, CHCHD10, BIN1, WIPF3, LRRC3B, MMP16, CNTN4, TMEM121B, SIM2, GABRA3, CDH22, CERKL, CDYL2, PNMA8B, CHST13, LYPD1, CCDC170, DOC2A, SLITRK4, TF, BEX1, OCM, GLP2R, GAS7, LRRC20, RTCA, HK1, PGBD5, BFSP1, DOK5, DCLK3, PAMR1, OXNAD1, RNF135, MAP3K12, TMEM250, EFHB, MAGED4B, MAPK8IP1, TUBGCP5, SPATA22, C8orf48, SLC44A5, FGF5, PCDH7, CALHM1, IRAG2, RSPH4A, TBC1D9, TAF7L, BAX, DAAM2, IL2RA, GPAM, MYH15, HESX1, RAPGEFL1, SERPINA5, NCALD, PRAG1, HTR5A, ANKRD34B, PDXP, GPR62, FANCF, PIMREG, C7orf57, TMEM61, LMBRD2, COL10A1, MEPE, EMX1, C6orf141, IGFL4, PCDHA4, PGM2L1, SST, NELL1, TRIM47, PRRT1, SHISA9, PROM2, CHRM2, PAX2, PTPRN2, ATRNL1, CDH8, PODNL1, KCNK9, NRG3, LPCAT4, GPR55, PTGFRN, ZNF71, GJD2, MAP10, OLIG2, NRXN2, PRSS55, FGF14, FDXR, ASZ1, UBE2T, DPYSL5, C1orf53, TMT1B, NDRG4, ZNF223, BACE1, PAK1, C10orf90, CTXN1, ASTN1, PATE4, MEIS2, ITGB8, COMP, SV2A, CAMK2N2, RXRG, RORC, FDXACB1, ZIK1, PIF1, DNAI7, ZBBX, SAA1, C22orf15, ZFP64, CD14, SUV39H1, COPG2, H1-7, SBK1, CLDN4, IGSF21, MTURN, ADCK1, NTSR1, SLC4A8, TRIM54, CNGA3, FAR2, AGGF1, REEP2, ERCC6, ATP10B, CNTN1, CYTH4, FAM241B, NEUROD2, CDH2, EVI5L, MOCS3, ACOT4, STAC3, CNTNAP2, ADCY8, SPA17, SDSL, CNR1, AP2A2, RGMB, YWHAH, KCNB2, KCNK1, CACNA1B, ZNF519, LRFN1, SPATA33, SOSTDC1, TMEM145, AMDHD1, IQCF3, CSMD3, HEPACAM, ANKRD30B, ZNF775, ZFP69B, FAM171B, SATB2, PIERCE1, C2orf80, MAP4K4, DDX25, SNPH, BARX2, SNCB, SMIM43, SLITRK3, DDX53, ISLR2, PCDHGC5, BBOX1, ADGRB3, CMTM5, DDB2, SAA2, DNAAF19, EFHD2, SPOCK2, CSMD1, USP46, CHST11, FBXW7, EFHC2, SYN2, CDH9, PCBP4, TMEM225, C1orf21, PCDH17, ADAM28, BBLN, ICA1L, LZTS1, SOX18, PNPO, GRIA2, TMEM53, SLC35F3, FOCAD, SPON2, PRXL2B, CDKN2A, EPHA5, DPP6, TIAM2, PTER, TBR1, TENM4, MCUR1, EGR4, SLC4A11, MCCC1, ADORA1, DCPS, HSD3B1, KIF3A, H1-5, GSK3B, IQCE, NEU3, GPR61, CCK, DDO, MINAR1, CAPS, KCNH2, EFCC1, OPRD1, HCN3, ZKSCAN4, LYPD5, NGEF, TMEM132E, CLDN16, SLC22A15, OLFM3, GJB1, SIRPA, GAMT, DIRAS2, DOP1B, SCAMP5, PRELID3A, GRP, TBC1D24, GRIA3, SLC9A7, CCDC89, KCNJ10, RGS4, RGS12, AMER3, ADGRB1, PLEKHB2, CYS1, SOX10, FAM181A, PCSK6, HDAC9, KCTD16, DHX35, IBSP, ADAM11, CEND1, RNF208, TERB1, OR2L3, CFAP263, FEZF2, SYN1, ST14, PLA2G2C, FXYD6, RSPH14, ECM1, KIAA0930, STX1A, CABCOCO1, GALNT16, MAST1, GRK3, NECTIN1, CLVS1, GRIN1, ASPNAT, CELF4, TMIE, BTBD3, ERC2, HAMP, PLCL2, MMP15, CFAP95, CHRNA2, HDGFL1, SLC26A8, DHX57, ATP1A3, LHFPL5, RNF144A, IFT80, PPM1L, TMEM62, SLC6A15, KCNA2, SNTB1, ADAMTSL2, SLC48A1, TVP23A, NECAB2, B4GALT6, PNMA8A, FABP5, VWC2L, MID1IP1, CBLN1, EPHB1, CHRNA1, MYT1L, TIGD2, ADCYAP1, C19orf18, HS6ST3, LRTM2, ASB18, CPNE5, RUNDC3A, PEX14, NRIP3, PRPH, HTR2C, GAD2, XCR1, RTN1, MTNR1B, TMEM170B, FAM81A, OR1E2, HHLA2, NDRG3, MORN3, GLRA3, MEIOC, LARGE1, CYP2E1, POLQ, RTL3, SLC1A4, CNTN6, ARSF, FAM47C, MCHR2, PKM, PRR16, TEKT5, RPUSD1, SLIT1, DGKI, DUSP7, ASIC2, MYLK3, NDST1, GPR19, TSPAN17, SYT14, RIMBP3C, RNF112, RAD51D, ZNF250, LOC728392, CHADL, FAP, SH3GL3, TIGAR, CALN1, ELAPOR1, LRP1B, ONECUT2, SGTB, APC, IFFO2, IDS, GPR6, RXFP1, NCDN, PACS2, CELF5, TRIM59, FAM168A, TRIAP1, GABBR2, CLSPN, NLN, ZCCHC18, CFAP52, AMY2A, SYCE1, SLC6A7, MRAS, RIMBP3, SLC32A1, TTC39C, BCAS1, GRIN2B, XKR7, EXO5, RSPH1, GJB5, AGMAT, KCNJ1, VSTM2L, NUDT18, SRRM3, PCDHA5, RET, NWD2, DMRT2, CAPN3, LINGO4, AMPH, C3, CLEC2L, CST1, RAP2B, MAP7, FADS2, PNCK, CYGB, HRH3, SPPL2C, CRACDL, TTYH3, ARRDC4, TMEM151A, CENPF, OSBPL3, SLC12A8, MMP1, RBFOX3, ANLN, C15orf61, PPP3R1, TAS2R8, ZNF831, DLX6, SPRN, ZNF85, PITPNM3, ST8SIA3, SGCG, TMEFF2, DGKZ, CMTM4, DNMT3B, KCNC1, SFTPA2, PLEKHH1, GFRA2, AP1S1, C1orf87, CHRNG, PNPLA3, PTPRT, ARHGEF11, NEUROD6, ANKRD23, NHLH2, SCN2B, SPATA12, ELAVL2, FPR3, LRRC4, KCNC2, RAD51AP1, MSRA, GLOD4, PLCH1, S100A3, LRRC39, CADM3, ATMIN, CPNE6, APLNR, BRINP2, TLCD3B, WDR17, CHST1, GLB1L3, CFAP74, TUBB3, SEZ6, GINS1, ST8SIA4, ARF5, FNBP1, NCOR2, WNT2, SLCO2A1, NEIL2, GRM5, NRSN1, SLC3A1, RPL39L, ARHGEF6, CEP170, ORC6, CA7, AKAP7, CAPSL, LRRTM4, TRIM2, CIMIP5, GRK2, WSCD2, GPR68, RAB42, ERBB3, MAPK10, ORAI2, CNTNAP4, IL13RA2, AQP1, GDA, ITPKA, PLA2G7, PPFIA3, IFT70A, ZNF682, SOX21, TPH1, GNG2, SGK2, LYRM9, TM4SF19, SOX1, FZD3, ICA1, SEMA3E, ETV4, CCDC146, COLGALT2, UNC80, MAOB, RCVRN, LHX6, JAKMIP1, ITGA6, LAMB4, SORCS2, CTSD, ZNF98, RGS17, CDH10, TMEM240, OMP, SNAP91, TMC7, INPP4A, SDC3, HIVEP3, PATE2, UCP2, S1PR5, SLC17A7, KIAA1549L, ARPP21, SCD, PGCKA1, DRC1, MRPS16, FRMD3, LGR5, NRCAM, SCG2, DOLPP1, DPF1, MATN2, USP43, KLHDC7B, NEFL, LMTK3, CNIH2, PLXNB3, PCSK1, PRMT8, CYP4F11, CA10, GPR37, CXCL14, IGSF5, RFX4, SCN1A, SFTPA1, PRICKLE1, MAP3K9, MACC1, CHRM1, VWA5B2, PPP1R14C, PIP4K2A, TGM5, CKMT1A, KCND3, LFNG, TNN, MUC5B, KNDC1, TNFSF12, GJD3, AKAP5, ADGB, CNTN2, RRH, CFAP57, PRKAR1B, WDR49, SFRP4, GRIK2, RNF215, PSAP, ADCYAP1R1, SIRT2, PAK6, RAP1GAP, DMRT3, DENND1B, RTN4RL2, ALKBH4, GDAP1, HTR1E, PDE4DIP, KCTD1, FANCB, TCN1, PTCHD4, ABHD8, TRPS1, CRYM, GABRD, GUCA1A, XKR4, AK7, THSD1, MOBP, CKAP5, DTX1, EFR3B, PCDHA9, ZNF273, PAQR6, APOBEC3H, TESPA1, CRTAC1, GPRIN1, MDM4, ARHGAP22, SYT16, GOLGA7B, ADAM23, RAB37, CARMIL3, SNTG1, TIPE1, BRD3OS, KCNG1, KCNQ5, LPCAT1, SMAP1, DBI, FXYD7, LAIR1, ANKRD54, ZNF714, BAAT, HAPLN2, ETV1, PLA2G5, GPI, PTPRO, NPTX1, INA, FLACC1, OTUD7A, SAMD10, EEIG1, TMEM231, SYT3, KCNH1, EPHB3, NR2E1, CCKBR, NIPAL4, JPH1, NOL4, ESRP1, LY6H, PIPOX, SOHLH2, VPS53, MAP6D1, BTBD8, ZNF772, VWA3A, SEC11C, COL22A1, RASGEF1A, ATP6V1B1, FAXC, EFNA3, SERPINI1, ADGRB2, ENTPD3, PNMA5, KIF17, EXTL1, HAP1, C1QL3, ANOS1, SLC2A11, GRIN2D, MAPK8IP2, TRDMT1, ANKFN1, DSCAML1, LRRC15, SEC14L5, LSAMP, SYTL2, GPD1, AAK1, ZNF554, CTNNA2, GLS2, GREM1, TNNI2, POU3F4, TRIM55, HTT, MT1H, APC2, DKK1, CAMKK1, STON2, DAW1, KIF3C, TUBA8, SLC23A2, LINGO1, CKAP2, OSBPL10, CDK18, ZNF419, KCNC3, GLRB, MOK, NCEH1, CRYBB1, OR2L8, RASD2, BAALC, TNIK, ABCA2, OPN4, FRMPD4, HAPLN1, SMYD3, FNDC9, CDH18, HCN4, PLVAP, PRR18, MTCL1, NIPAL2, KBTBD4, OLIG1, MMP17, DCLK1, CACNA1C, CPNE7, SLC4A10, TMEM255A, LAMP5, PDYN, OR1K1, CENATAC, VGF, BSPRY, BAIAP3, ELMOD1, ARX, ZNF233, SLAIN1, ACSL6, MARCKS, RAB3A, MYCL, PAQR4, ZNF804A, NDC80, KIF6, LRRIQ1, PTCHD1, KCNJ3, PCSK1N, FBLL1, XKR6, CAMK4, GRHL3, LKAAEAR1, LTF, CIT, MMP11, AP3B2, ATXN7L1, TTC9B, STBD1, RTF1, DLX5, FOXE1, ANKRD45, ADAM22, SPATA17, RGS7, CD180, RIT2, ABCG4, SLC6A2, BICDL1, ADGRA1, ZNF521, CRISPLD1, ATP6V1G2, NYAP1, PRKCQ, RTN4R, SNAP25, PROP1, KCNIP4, KCNA6, PCARE, TMEM130, LIMK1, CHRNA9, MTTP, TGFA, TSPAN33, PCDH8, MXRA5, METRN, DLEU7, DRGX, C6orf118, FBXO40, MYO5A, ZNF773, PATE1, SLC17A6, NRBP2, DNAH7, PNMA2, SERTAD4, NCAN, FSTL5, RGS8, CCDC85A, DPP10, ST8SIA1, C1orf141, FBXO41, TACO1, PLCXD2, ADGRE1, BHLHE22, C10orf88, DRC7, PIANP, CDKN2B, ATP1B4, SOX8, MACROD2, DNAJB8, INSYN1, RTN4IP1, GRM4, NEK6, DNAI3, RAB41, ESRRG, PPP3CA, BCAT1, ERICH3, TRIM32, PMP2, GABRG3, SDS, TRPM2, RAB6B, FUT8, ZNF19, PHACTR1, KIAA0513, RFPL2, CIMAP3, COL19A1, GRIK1, CYSLTR2, P2RY2, KCNK4, FAM78B, GLRA2, ZMAT3, LRRN3, TNS3, GDAP1L1, MED9, GPR162, PADI2, SPATA18, NIPAL3, ST3GAL5, HRK, CFAP210, GRIA1, GABRA2, OTOF, LURAP1L, ABHD17C, SCRN2, ACRV1, ATP6V1C1, SCN7A, DBNDD1, SVOP, TAS2R39, PPARGC1B, KRT86, EPHA8, TRPC5, PALB2, CTTNBP2, EIF4E1B, FEZ1, CD109, TRANK1, NUAK1, AGBL4, PEX5L, SCN3B, SLC27A6, CACNA1I, FGF12, CYP46A1, CAMK2B, AMIGO1, PCYOX1L, GAL3ST1, ZNF398, SRD5A3, SLC12A5, ARRDC5, TYMS, SCRT2, ADISSP, ANK2, ETV5, TMEM163, HGH1, FBXW9, SLC4A3, DRD5, PKIA, COMMD9, C21orf58, CRMP1, PCDHA7, GRIK3, KCNQ2, TMEM74B, CADPS, PTHLH, CACNG3, PODXL2, MOG, MANEAL, PHTF1, MLC1, MED12L, PIAS4, SLC1A6, ASB13, NGB, ELAVL4, PALM3, IQSEC1, CYFIP2, KCNS3

Column: JCMM-24-4981-s005.xlsx-up_siWT_vs_siNC-Unnamed_7
Caption: endothelial cells was significantly lower than that of the control cells (Figure 2B; Table **S4**)  Table S4  Click here for additional data file
Genes (602): PHLDB2, SERPINB6, WNT5B, SDC1, CAMK2B, GAS6, TMEM150C, CMAS, DYSF, CDK14, SECTM1, GPX2, MCF2L2, GNAZ, GSR, DIS3L, SETDB2, DYRK2, PLEKHA5, PI4KA, IQSEC1, CHD6, GNPTAB, ZNF91, PRKAG2, GABBR2, GTF3C1, MRPS17, AMDHD2, BNC2, JMJD6, SETD1B, ZSCAN31, HMOX1, EMCN, MED22, ZNF37A, C15orf62, LCOR, SOX5, BCL2, TMEM120B, ADGRL2, GDAP1, DIP2A, SLC25A17, RALGDS, PRB1, SMOC2, CD276, VAV2, C1QTNF5, NXPH4, PFKL, MEX3D, OTUB2, ULK1, MARCHF2, GOLGA8M, MAMDC4, CNTRL, ASCL5, MPZL2, ASXL2, RGS19, RAB22A, DENND5A, ZSWIM5, ZMYM3, PODXL2, RABGAP1L, PALD1, LARGE1, UROS, NXN, ZNF300, ANKS6, C10orf88, CHST10, TACO1, PCDHGA8, TBXAS1, LRP11, GOLGA8R, USP37, RGPD1, TMEM160, HMCES, CACNG6, ZNF90, ZNF429, PPP1R9A, GSPT1, KPNA3, DNMT3A, UNC45A, PIWIL2, VAMP7, EME2, RBFOX2, BCL9, ODAPH, WNK3, RHOT1, NELFA, BRD3, CRACR2A, SDC2, ANTXR1, FAM89A, CORO1A, SPATC1L, PYROXD2, FKBP7, TUBB3, NICOL1, HSPA14, NBPF8, BSN, NDRG3, CTXN1, RIC8B, NACA, MEGF9, GARNL3, STRIP1, RHOV, IFT70A, TMEM150A, ZNF233, ALMS1, SHE, VAV3, HECTD2, PLEKHH3, SLC16A6, CRYAA, CEP70, NALF1, CYB5R2, RILPL1, BHLHE41, IL31RA, GK5, XYLB, TMEM132A, PAM, ZFP92, LRRK1, SPC25, TFDP2, BACE2, ERAP2, TMEM74, TIPE2, ITGBL1, PLEKHG4, MTHFSD, ACAP3, ABCB9, ZSCAN2, ZNF267, VN1R1, MGST1, KLHL22, SH2D3C, HMOX2, TADA1, BTBD6, LURAP1, ZNF154, SIPA1L3, PRX, RXRA, NME2, ODF2, NBPF10, MOCS2, KIAA2012, YPEL1, HLA-DRB1, AIG1, EXOC2, PLEKHM2, USF2, CPD, SDCBP2, CYRIB, COL27A1, MEX3A, SNX21, CHRNG, C10orf95, ABTB3, ANKRD33, RPL36, SIMC1, NR3C2, ADH4, PLXNA3, NCKAP5, EPB41L3, RWDD3, TCERG1, H2AB2, NUGGC, RHOF, GNA12, ZNF527, CC2D1B, ARMC9, HDAC5, SEPTIN7, HAUS4, ZNF782, DNAJC27, VWA1, FHIP1B, DENND6B, REV3L, MCM2, NRK, PTGFRN, PARD6B, TLL1, NSD2, ATL1, SFSWAP, KCNC3, CACNB1, HACE1, TPPP, SCARA3, WDR44, MT1H, C9orf43, PTPRJ, GNB2, AP5S1, CCDC18, STARD3NL, OGN, SEPHS2, CEP131, HDGFL2, ARHGEF4, ZNF503, TTLL3, E2F8, FAM78A, TYMS, NPTX1, COL5A1, ANKAR, TBXA2R, ATP1A4, VEPH1, PAGR1, NEIL3, TMEM94, KAT6B, ENKD1, ZNF34, LTBP1, DPF1, SHISA2, PER1, STRN, TMEM129, KLRB1, CIC, MBD6, MAPK8IP1, KCNN4, TSNAXIP1, NPIPA8, SLC4A9, C1orf50, ZNF593, DLAT, CTBP1, DNM3, EPHA6, LSM8, RORA, CRYBB3, SP3, PPP1R3E, PRICKLE1, USP54, GPR107, CCND3, LRRC15, ZDHHC3, ANAPC1, STX8, SATB2, PTPN4, ZNF343, TGIF1, ARRB1, USP45, FAM227B, CACNA1B, TCFL5, STK11, FHL2, KIF4A, ABCG1, GJA5, UNC5CL, SLC67A2, HAGHL, KRABD2, SP4, SLC24A1, ZNF138, ZNF423, RGPD3, DNAJB2, FBLN5, GPR82, CXCL12, AVIL, AASDH, NPAS1, VSIR, THAP4, PRR12, SHANK1, DNAH2, ARV1, ZNF714, NQO2, CREM, TRPS1, RASD2, RCAN3, HERC3, IKBKG, ZBTB4, KDM2B, SRM, FAM227A, HES6, SULT1C2, FAM124B, POLD2, PLCXD1, C8orf82, EVI5L, NCAPH, ZNF891, ZNF805, ZNF606, TTLL12, ZNF76, AKR1E2, DBN1, DHTKD1, DCLK2, DENND6A, MSH5, ABHD15, FADS2, URM1, NOLC1, DEPDC1, FBXL19, ARHGEF15, GSN, TBX3, EFCAB12, PPP2R2A, KIF15, TMEM63B, DNTTIP1, WDSUB1, DIPK2B, UIMC1, MBD2, COL18A1, KIAA1549L, ANKRD13B, SPEF2, POLR3E, RYK, ALKBH8, PKDREJ, ZNF790, RIMS1, ADAR, NYAP1, CBX2, NREP, RBM25, FGF7, DDAH1, RABGGTA, NALCN, NPHP4, ELAPOR2, GINS3, DONSON, TUB, ADAM20, ITGA10, YPEL3, PABPC4L, EXPH5, BRI3BP, MME, FOXP4, DEF8, THAP6, LRRC28, WDTC1, ZNF430, ARHGEF25, ZNF568, PHF12, COMMD5, TUSC1, FPGS, DOCK8, KCTD6, ZBTB37, RAB28, LRRC4, TBC1D31, CITED1, NUTM2D, ARHGEF17, AKAP19, USP20, FAM163A, ANKRD9, LPGAT1, KLF16, PHF20L1, MRPL24, SALL3, MARVELD1, BCL7A, MAGEE1, TRIP10, MBP, KANK3, FAM151A, TCAF2, ARMCX2, MLF2, MBOAT2, CFAP206, PHC2, NALF2, NDUFAF6, MAP3K4, TRAPPC4, DDX54, CD163L1, POM121, NFIX, ATP8B3, PPME1, NTN3, ZNF74, TPM4, PRKCQ, ZNF264, INTS4, CCDC190, GPI, GPRIN1, RGS17, HBP1, ZNF554, TMEM278, TRAK2, MIDN, ZNF660, MYL2, MTF1, HHIPL1, CAMKK1, ARSA, DOCK5, GALK2, PPM1L, ATG13, CSK, HMGXB3, RBM7, CCDC144A, ACVR1, SV2A, AUTS2, CRACDL, SPHK2, CYP2S1, RP1L1, BOLL, PHKG1, LRRC36, PRR14, ZNF362, CABLES2, HIC1, VSTM4, SLC50A1, CDKN2A, LOXL3, CYP2U1, ZNF263, WDR7, NNAT, MYO5C, GLS2, AP1B1, SYNJ1, ZNF571, ZNF23, ALKBH7, ZNF839, DUSP11, ETAA1, SLC25A1, RASSF9, MTCL2, SPG7, FXN, HES2, LMBR1, ZKSCAN3, NELFB, ENO2, PHF20, HMGB1, CARHSP1, DLGAP3, CLMP, ZNF341, LDLR, PANK1, MTSS2, ANKRD28, CREBBP, KLHL13, SGPP1, FAM120C, RNF103, UBXN8, CARD10, TMEM131L, ETV1, RABL2B, DIRAS3, CTAGE15, SLX4, ZNF681, ANKRD6, CRMP1, NHSL2, TMC6, ANKRD13A, LRRC41, CDT1, RUMY1, CAMK2G, PPP2R3B, EMILIN1, ZSCAN22, ZNF250, ARID1B, PIP5K1C, NCKIPSD, UTP25, DACH1, RNPEPL1, ZNF16, ZRANB3, HK2, RPP25, GLT8D2, ARB2A, DYNC2I2, CHST14, NEB, TDP1, CCDC30, TNRC6C, NFIC, GNAQ, ZNF639, MPRIP, CACNA1G, NFATC4, APMAP, ADRA1D, SEMA3F, SH3BP2, ZNF275

Column: JCMM-24-4981-s005.xlsx-down_siWT_vs_siNC-Unnamed_7
Caption: endothelial cells was significantly lower than that of the control cells (Figure 2B; Table **S4**)  Table S4  Click here for additional data file
Genes (512): LRRFIP1, AKT2, TBC1D8B, FAM229B, CNTNAP3B, KCTD19, HES7, PRX, ALOX5AP, TMEM59, KMT2A, PIK3IP1, BMP8B, PACC1, PBOV1, RSPO1, NBPF4, PTCHD1, LHX1, PAPPA, SULF1, GBP4, ASB11, MYBL1, DAB2IP, STPG4, CDC20B, XRN1, CD68, CHGA, PEX6, PSTPIP2, BBS1, BRF1, GRB14, GLI3, MGST2, SIX4, NEK3, SLC25A40, CABP4, APLN, N4BP2L2, TLR2, PRRC1, HCRTR1, NBPF14, HCAR1, SLC37A1, ZFP41, GET1, CCL8, KYNU, OAS1, SERTAD2, MATN2, SFI1, SUV39H1, GCAT, SAYSD1, DST, CYP2U1, UBQLN2, MYO6, NOD2, EPSTI1, CIP2A, CA8, GDAP2, PARS2, MC1R, TBX15, BATF2, PRDM15, ZDHHC4, ZNF787, PTPRH, EPM2A, GPR68, SMIM19, UBE2QL1, C3orf62, ATP10B, RAB42, VASH2, TNFSF13B, KPNA7, CLTRN, TUT4, RGS17, RELN, CDCP1, ZNF366, FAM114A2, NPTX1, LPAR2, CERKL, INSRR, SARS2, PPP1R16B, SEMA3D, NCAPH, CCDC68, HIPK3, KLHL29, TLR7, KCNJ10, SAMD9L, CBLN3, PDZD2, ELOVL7, GOLGA1, CCDC66, CTAGE4, ANKRD45, LRRC8E, LIPA, ZNF600, C1QTNF1, PPP1R3G, NLRC3, PCDHB8, ADIPOR1, NBPF12, NKAIN1, RALB, ADGRF5, CDKN2A, MATCAP2, ASPH, IMPG2, PDX1, MEAK7, RNF217, HOXB3, CTSS, IFRD1, ZNF382, PLXNC1, ITSN1, NEB, SLC12A7, PDCD1LG2, ZDHHC17, DHRS4L2, ELL, GTF2IRD1, NPR3, PPM1K, DNAAF11, ERC2, FGF5, RIGI, TLCD5, CPSF4L, ZNF529, TXLNA, DIP2A, KAT2B, SLCO5A1, AIF1, ASAH2, CEACAM1, LPCAT3, APOL6, TACC2, PLEKHH2, SERPINB2, MATN3, ZSWIM3, VPS54, ADGRG1, ANKRD55, APBB1, ZFAND4, SYBU, BTN2A2, UACA, TET2, ITGA4, MAPK8IP2, ZNF665, CCR4, C4B, BCLAF3, CELF2, SSTR1, FBXO39, PTMA, STIM1, CCDC122, CPM, HOXA3, GTF2A1, ZDHHC1, PRKCD, RAB30, LPA, GBP2, DPF3, KRTAP5-1, ALPK1, SH3BGRL3, ZNF483, MLIP, TNC, DNAL1, SHPRH, LRRC66, DNAH5, CREM, TFEC, IRF1, LYVE1, MXRA7, ABCA5, PSEN1, CEP290, PPP1R3F, RGPD8, PARD6G, WTAP, IRF4, ZBTB37, SLC35G1, IL1A, HCN3, TRANK1, SATB2, IL6, FGF12, IQGAP2, SAMD11, TCAF2, RGPD4, FAAP20, MEGF9, PRKAA2, TBC1D1, RASGEF1B, CYP21A2, TBL1XR1, TTC39A, NPAS3, YJU2B, NAALADL2, OR2H2, POU3F2, MUC4, GMEB1, LGALS3BP, THBD, F3, RABGAP1, DLL1, COL16A1, SYN3, EEF1AKMT2, NBPF20, LEPROT, GRM4, SOX9, ACKR4, RNF213, ZNF821, CDH13, TMEM161B, BMS1, IL1B, FMN1, FAM161A, CFAP58, SPRED3, GRIK4, HIF3A, HYCC2, CFAP69, SPATS2L, MIS18BP1, GPR158, CEP104, GBP5, C3AR1, RSAD2, ZFYVE28, PLCB4, CPEB1, ROGDI, XIRP2, DMBX1, PXT1, ZFP90, C1S, TCTN2, OSBPL6, NBPF10, FAM177B, MCUR1, ARID1B, CR1L, ABLIM3, SPATA32, HSPA12B, FBXW2, ST6GALNAC2, GRIN1, GPR179, CDKL5, FAM9C, PEX12, UBASH3A, GSN, NFKB1, WDR74, RAP2A, TTN, ETHE1, CELF6, UBE4A, DTX4, NFIX, AKAP7, PCDH11X, TUBA3E, ATAD3C, CXCL9, GTF2H2C, SLC2A12, TEX19, TTC21A, GCKR, PPHLN1, SMARCA1, PXK, CXCL8, RAPGEF3, PLRG1, POR, FOXI2, ITGA1, SPACA3, PDGFRL, ZNF564, UNC79, MYO18A, DIRAS3, FXR1, C1QTNF12, DGKE, GAP43, NBPF1, FER1L6, ACOT7, SLC12A8, PRR20A, RGPD3, TRIM22, AIDA, IL15RA, RMND5B, CX3CL1, OR52B6, IGSF3, RP2, XIRP1, PHGDH, SEMA6A, RCAN1, SYT16, RGPD1, ZFHX4, PAG1, TLN1, HEMK1, LRRN1, SBSPON, LAMB3, COL9A2, ZNF521, ACTA2, TGFB3, ZNF568, SPRY3, AGBL3, AP5Z1, EPHA5, SHOX2, DKC1, SLC41A2, TEAD3, RUNX3, NCOA7, TRIM24, TEX14, FAM167A, SMC1B, ATP10A, BACH1, DOCK3, RCAN2, PSD4, WNT3, F7, MARVELD2, CD40, GGT7, RIPK3, PRRG4, ADGRF3, SV2A, MOB3C, SETBP1, TWF2, GZMA, GOLGA6L1, FIGN, BRWD1, INPP5F, CRTC1, VPS13C, PCDH17, ZNF177, RCE1, ARHGAP26, APOE, JAK2, RET, MIPOL1, PANX2, ERGIC1, CD8A, KANSL1L, YOD1, CATSPERG, ACTMAP, UBE2L6, SMARCA2, GALR1, NCBP1, RBKS, HNRNPA1L2, ARHGEF16, STAR, KLF8, RAPGEF5, PMAIP1, STC1, PTGFR, SLC30A4, NTN1, TRAF1, ACAP2, TLR4, UBE2G2, C1R, CECR2, LYPD4, SLC38A10, DNAJC18, SLC8A1, CXCL3, CXCL10, PLS3, PPP2R1A, TESK2, GFPT1, PSMG3, CXCL11, MECP2, DNAH17, ATP9B, RIC3, ADCY1, CHID1, CFAP44, L3MBTL4, CSGALNACT2, MCC, ARMCX1, COL1A1, SLFN12L, SLC16A6, SGIP1, IL4R, BTBD16, BEND6, TMBIM4, AREG, OBSCN, CFAP70, SPRY1, ANGPTL1, NUDT10, CNIH2, FLVCR2, SYNE1, DSP, KLHL31, CADPS2, GPR52, CCDC141, TCF7, IDO1, ASAH2B, CACNA1G, GABPB2, MFSD6, GJD3, ARRDC4, IFIT2, CPNE8, AFF3
